Paper: PMC5553609
Source: Rummagene, which extracts columns of genes from supplementary tables. Genes are given as human symbols even where the study used another organism, and not in the table's order.

Column: 12879_2017_Article_2634.nxml--Amino_acid_reference
Caption: A 751-bp fragment was amplified by nested PCR for each of the 48**3**  Polymorphisms observed in the K13-propeller in 11 countriesCGCACAATTGAAGATTCTTGTAGTAATAAATATGGCAGAGCAATAATCCTTACTCAAGTAAAC
Genes (10): FLVCR2, AGA, PCYT1A, TSHZ1, GAA, GLYAT, UGT8, SERPINA1, QPCT, GCA

Column: 12879_2017_Article_2634.nxml--Amino_acid_mutation
Caption: A 751-bp fragment was amplified by nested PCR for each of the 48**3**  Polymorphisms observed in the K13-propeller in 11 countriesCGCACAATTGAAGATTCTTGTAGTAATAAATATGGCAGAGCAATAATCCTTACTCAAGTAAAC
Genes (11): ITGA2B, TAT, GCA, GAA, GLYAT, AGT, ATM, SERPINA1, TSHZ1, AGA, GGCT
